Paper: PMC2249607
Gene lists read by software from the paper's tables and supplementary files (Rummagene). Names were converted to human gene symbols, whatever the organism studied; row order is not kept.

Column: 1471-2164-8-459-S4.xls-sup_table2_jaspar_core_txt-MOTIF
Caption: with respect to the TSS (Figure 2, Figure 3 ALL, and Additional files 3, **4**)  Additional file 4Additional file 4 contains results of motif positional bias searches using JASPAR CORE matrices, at p-value <= 10-5  Click here for file
Genes (7): CREB1, ELK1, ELK4, GABPA, HNF4A, SP1, TBP
